Paper: PMC8971567
Source: Rummagene, which extracts columns of genes from supplementary tables. Genes are given as human symbols even where the study used another organism, and not in the table's order.

Column: Table_1.docx-0-Gene
Caption: Click here for additional data file
Genes (103): HSD11B1 IRAK3 CTSK HLA-DQA1 CST7 HLA-DMA BTBD10 HLA-DRB5 PTPRC IGFBP7 SLAMF6 SELENBP1 COX17 DEPDC1B HFE PINK1 MYH11 IL33R NDUFB10 KLHDC3 GPR183 HLA-B PITHD1 NDUFA1 ACSL1 XAF1 ID4 OSTM1 AICDA HLA-E ALDH1A1 GNG11 MFGE8 MMP19 DCN HLA-F CPXM1 B2M MAP1B ABI3BP ATP11A CXCL10 UQCR10 UQCRHL AKAP19 EMP3 IL2RG TXNIP MEDAG SCIMP CFH CD86 EVI2B HLA-DRB1 MYL9 ACSL5 GPR65 SOD2 VAMP8 GPR174 MGP COX7B IFIT3 LUM SAMD9L GBP1 PARM1 CRISPLD2 SLAMF7 SPATS2L ZEB1 PRNP EPS8 RRAGC FKBP5 HLA-A MPHOSPH10 FGL2 CHRDL1 SH3BP5 GLRX5 LYZ RRAS2 PARP9 RORB FABP5 PILRA CD81 PARP4 AKIRIN1 SULF2 NKG7 RGS1 CCL3 CLEC4E IGFBP5 CEP85 HLA-C BABAM1 GZMA C3 CXCL11 DKK1
